Paper: PMC9140089
Gene lists read by software from the paper's tables and supplementary files (Rummagene). Names were converted to human gene symbols, whatever the organism studied; row order is not kept.

Column: diagnostics-12-01178.nxml--Marker
Genes (20): PDCD1, CSF1R, CXCR5, STAT3, TNFRSF17, CTLA4, HAVCR2, LAG3, IL21, CD19, ICOS, IL17A, CD8A, BCL6, CXCR4, CD86, CD38, CD79A, CD8B, CD27
